Paper: PMC9469539
Gene lists read by software from the paper's tables and supplementary files (Rummagene). Names were converted to human gene symbols, whatever the organism studied; row order is not kept.

Column: 12974_2022_Article_2586.nxml--Gene
Caption: Primers shown in Table **6**  Mouse primer* sequences used in this studyGAPDHCD40TNFαMMP-2MMP-9CX3CR1
Genes (5): CD40 CX3CR1 GAPDH MMP2 MMP9
